Gene lists read by software from the paper's tables and supplementary files (Rummagene). Names were converted to human gene symbols, whatever the organism studied; row order is not kept.

Genes (798): AASDH AASDHPPT ABAT ABCA1 ABCA5 ABCB7 ABI2 ABLIM2 ACAA1 ACBD5 ACTL6A ADAM22 ADAMTSL2 ADARB1 ADORA3 ADPRHL1 AFAP1L2 AGFG1 AGMAT AHCTF1 AHI1 AHSP AIRIM AKAP12 AKAP19 AKT1S1 AKT2 ALG10B ALKBH2 ALS2CL AMMECR1 ANK3 ANKMY1 ANKRD11 ANKRD12 ANKRD17 ANKRD44 ANKS3 ANXA11 AP1S3 AP2S1 AP3M1 AP3M2 APPL1 ARFGAP1 ARHGAP24 ARHGEF18 ARHGEF6 ARHGEF7 ARID2 ARID4B ARV1 ASB6 ATAD5 ATG4B ATG4D ATG9A ATP10D ATXN7L2 ATXN7L3 BATF2 BBS9 BCAS4 BCL2L1 BHLHE40 BHLHE41 BLNK BLTP1 BLZF1 BMAL1 BOK BRICD5 BRME1 BRMS1L BRWD3 BTRC C10orf88 C2 C4B C4orf17 C5AR1 C5orf24 CA8 CACNA2D2 CACNB4 CACYBP CAPN5 CAPN8 CAVIN1 CC2D2B CCDC102B CCDC125 CCDC17 CCDC82 CCDC85C CCDC88C CCDC93 CCDC97 CCL25 CCL3L3 CCND3 CCR5 CCR8 CCSAP CD19 CD55 CDC34 CDC40 CDC42 CDCA7L CDK11B CDK14 CDK7 CDK9 CDKL1 CDKL3 CEBPB CEBPE CELF6 CEP57L1 CEP70 CEP85L CEP95 CEP97 CFAP70 CHCHD6 CHD1 CHID1 CHKA CHML CHMP4B CHRNA6 CHST2 CHTF18 CLEC3B CLOCK CLPB CMTM3 CMTM4 CMTM8 CNKSR1 CNOT2 CNOT9 CNP CNTNAP2 COA8 COIL COMP COX7B CPNE3 CRTAP CRY2 CSDE1 CSNK1D CSNK1E CTBP2 CTNND2 CTSB CXCR3 CXXC5 CYB5D2 CYCS CYP1B1 CYP4A11 CYP51A1 DAAM1 DBN1 DCAF16 DCAF17 DCAF4 DCAF5 DCP1B DCTN6 DCUN1D2 DDIT4 DEAF1 DHFR2 DHRS7B DIAPH3 DIDO1 DIPK1A DIRAS1 DISP1 DKK3 DLG3 DNAJC4 DNAJC9 DNASE1L2 DNMT1 DNMT3A DOK5 DOK7 DPF3 DSC1 DSTYK DUSP1 DUSP22 DVL1 DYNC2H1 DYNLT2B EEF1A1 EEF1AKMT2 EFHD1 EIF2S2 EIF4B ELL3 ELMO3 ELP3 EML4 EMSY ENC1 ENSA EPB41L4A EPDR1 EPG5 EPHA4 ERC1 ERGIC3 ERN2 ETHE1 EVA1C EVL EXOC5 EXOC6B FADS1 FAM107B FAM117B FAM120AOS FAM120C FAM149B1 FAM169A FAM171A1 FAM193B FANCC FANK1 FBLN7 FBXO8 FEM1A FGFBP2 FGR FIGNL1 FIS1 FITM1 FKBP1A FOXA3 FOXP1 FOXP3 FTSJ3 FUNDC2 FUT4 FYRD1 FZR1 GABARAPL2 GABPB1 GABRA3 GABRP GAR1 GARIN5A GARRE1 GAS2L2 GATA2 GCAT GCC1 GDF5 GEMIN5 GFOD1 GFRA2 GFUS GIGYF2 GLCCI1 GLS2 GLUL GMCL1 GMPR GPATCH1 GPR135 GPR156 GPR27 GPR68 GPRIN2 GPX4 GRAMD1B GTF3C2 GTF3C3 GTPBP8 GYPB H2AC12 H3C12 H4C11 H4C12 HACD2 HAUS3 HBD HBE1 HECA HECTD3 HEXB HIPK2 HLA-DPB1 HMBOX1 HMGB4 HMGN1 HMGN5 HNRNPD HSD11B2 HSF2 HSF5 HSPA8 HYAL2 IER3IP1 IFNAR2 IFRD2 IFT54 IFT88 IGF2BP2 IGLL1 IL10 IL36A IL5RA INO80 INPP4B INPP5F INVS IQCC IQGAP2 IRF2BP2 IRF5 ISCA1 ISL2 ISM1 ITGAD ITGB1 ITLN2 JMY KANK2 KANSL3 KDM4A KIAA0753 KIAA1143 KIAA2013 KIR2DS4 KLHDC1 KLHDC10 KLHL12 KLHL24 KLHL34 KMT5B KRTAP4-2 KSR1 L3MBTL1 LALBA LAMP1 LAMP2 LARGE1 LARP4 LARS1 LARS2 LCLAT1 LDAF1 LDLR LETM1 LHB LNPK LPCAT1 LPIN1 LRRC1 LRRC23 LRRC34 LRRC8A LSG1 LTF MAFK MAGI3 MAN2A1 MAN2A2 MAN2B2 MANEAL MAP2K6 MAP4K5 MAPDA MAPK1IP1L MARCHF2 MBP MCAT MCCD1 MCM9 MCOLN1 MEAK7 MED22 MED9 METAP1D MFAP3L MFHAS1 MFNG MGA MIGA1 MINDY2 MIX23 MOCS3 MOXD1 MPP3 MRE11 MRPS10 MRPS18B MRPS34 MRPS6 MS4A3 MSRB3 MSX2 MT1G MT1H MTDH MTMR9 MUTYH MXD4 MXI1 MYBPC3 MYCL MYOM2 NAA35 NAGLU NAPSA NAXD NCAPD2 NCBP2 NCBP3 NCDN NDUFAF5 NDUFB9 NDUFC1 NDUFS1 NEK1 NEMF NETO1 NEURL3 NFATC1 NFIX NFKB2 NFKBID NFXL1 NHS NKG7 NOL10 NOL8 NPAS1 NPAS2 NRG1 NRN1 NSD2 NSMCE4A NSRP1 NTAN1 NUCLEOLIN NUDT21 NUSAP1 NXPH4 ODC1 OLFML2B OMA1 OPN1LW OR2A25 OR2W3 ORC6 OTUD3 P2RY6 P4HB PABPC1 PAGE2 PALLD PALS1 PANX2 PAQR4 PARM1 PARN PARP1 PAX9 PBX1 PCNX4 PCSK5 PCYOX1 PDE7B PDIA3 PDS5B PER1 PER3 PFKFB3 PHACTR1 PHACTR2 PHAX PIAS2 PIGC PIGL PIK3CB PIK3R3 PIP5K1A PITPNB PIWIL4 PKN2 PKNOX1 PLCB1 PLEKHF1 PLGLB1 PNMA3 POGZ POLD3 POLE3 POLH POLR1B POM121 POMP POMT1 POP1 POU3F4 PPFIA4 PPHLN1 PPM1A PPM1K PPP1R13B PPP1R16A PPP1R16B PPP2R2B PPP2R3A PPP2R3B PPP4R2 PRDX2 PRDX5 PRELID1 PRIMA1 PRKAR2A PRKCA PRMT2 PRMT7 PRMT9 PROCR PRPF4 PRRC2C PRSS33 PTGIR PTK2 PTPN23 PTPRE PUM2 PVRIG PWP2 RAB39B RABGEF1 RAC2 RALGPS1 RASAL3 RASGEF1B RASSF4 RBFA RBM28 RELA REST RFC1 RGS9 RHCE RHD RHO RIC1 RILP RIOK3 RIPK2 RIPK4 RIPOR1 RITA1 RNASE3 RNF216 RPA1 RPL38 RPP14 RPS2 RPUSD3 RPUSD4 RTL5 RTL8C RUNDC3A RUNX3 S1PR5 SCAPER SCD SCN4A SCNM1 SCRIB SDAD1 SDHD SEC61B SEC62 SECISBP2 SELENBP1 SELENOK SEMA4C SENP7 SERF2 SERINC2 SERPINB6 SERPINE2 SERPINF1 SETD2 SFMBT1 SGTA SH2D6 SH3KBP1 SHISA7 SIAH2 SIRAL1 SLC18A2 SLC1A7 SLC35A3 SLC35E3 SLC39A14 SLC41A1 SLC41A3 SLC45A3 SLC48A1 SLC4A1 SLC52A1 SLC52A2 SLC5A11 SLF2 SLK SLX4IP SMCO2 SMOX SNPH SNRK SNTB1 SORD SORT1 SP140 SPACA5 SPACA6 SPATA13 SPICE1 SPOP SPTY2D1 SRRD SRRM1 SSR3 SSTR4 ST7 ST8SIA5 STAB1 STAM2 STARD5 STK25 STN1 STRADB STRBP STXBP4 STYX SUGT1 SUMO2 SURF6 SVOPL SYNE1 SYNE2 SYNJ2 SYT15 SZRD1 TAF2 TAF3 TANGO6 TBC1D32 TBX19 TCF12 TCN1 TCP1 TDG TDRD12 TDRKH TENT5B TG THBS4 TIA1 TIGD5 TKTL1 TLCD4 TMC2 TMCC2 TMEM131 TMEM144 TMEM169 TMEM170A TMEM200A TMEM220 TMEM38B TMEM63A TMEM71 TMIE TMOD1 TMPRSS13 TNF TNFAIP2 TNFRSF12A TNFRSF13C TNK1 TNS1 TOGARAM2 TOR1AIP2 TPM3 TPM4 TPR TRAF3 TRAF3IP3 TRAPPC12 TRIM11 TRIM25 TRIM58 TRIM62 TRIOBP TRIP6 TRMT112 TRMT1L TSGA10 TSHZ2 TSPAN13 TTC17 TTC22 TTC9 TTI1 TTYH3 TUBGCP5 TUG1 TXLNG TXNIP U2AF1L4 UACA UBAC1 UBE2F UBE2K UBE2V1 UBQLN1 UBTD2 UBXN6 UEVLD UHMK1 URB2 USF3 USP12 USP37 USP47 UTP14C UTP20 UTS2 VEGFA VIPR2 VMO1 VMP1 VPS13C VPS35 VPS4A VPS9D1 VTI1B WDFY4 WDR19 WDR35 WFDC5 WNT6 WWP2 XAF1 XYLT1 YWHAG ZBTB38 ZBTB7B ZC3H4 ZC3H7A ZCCHC17 ZCCHC4 ZCCHC7 ZFP36L2 ZFP57 ZFP90 ZFR2 ZMAT3 ZMYM6 ZNF19 ZNF284 ZNF395 ZNF397 ZNF414 ZNF425 ZNF451 ZNF469 ZNF471 ZNF543 ZNF609 ZNF620 ZNF623 ZNF704 ZNF709 ZNRF1 ZNRF3 ZRANB1 ZSCAN20 ZWILCH ZXDA
Column: zsy186_suppl_supplementary_dataset_s2.xlsx-Sheet1-GeneSymbol
Caption: set S1. A comparison of the genes associated with each panel is provided in **data set S2**  Click here for additional data file

Genes (842): AASDH AASDHPPT ABAT ABCA1 ABCA5 ABCB7 ABI2 ABLIM2 ACAA1 ACBD5 ACTG1 ACTL6A ADAM22 ADAMTS16 ADAMTSL2 ADARB1 ADORA3 ADPRHL1 AFAP1L2 AGFG1 AGMAT AHCTF1 AHI1 AHSP AIRIM AKAP12 AKAP19 AKT1S1 AKT2 ALAS2 ALG10B ALKBH2 ALS2CL AMMECR1 ANK3 ANKMY1 ANKRD11 ANKRD12 ANKRD17 ANKRD18B ANKRD44 ANKRD9 ANKS3 ANXA11 AP1S3 AP2A1 AP2S1 AP3M1 AP3M2 APPL1 ARFGAP1 ARHGAP24 ARHGEF18 ARHGEF39 ARHGEF6 ARHGEF7 ARID2 ARID4B ARNT2 ARV1 ASB6 ATAD5 ATG4B ATG4D ATG9A ATP10D ATXN7L2 ATXN7L3 BATF2 BBS9 BCAS4 BCL2L1 BHLHE41 BICD1 BLNK BLTP1 BLZF1 BMAL1 BOK BRICD5 BRME1 BRMS1L BRWD3 BTRC C10orf88 C2 C4B C4orf17 C5AR1 C5orf24 CA8 CACNA2D2 CACNB4 CACYBP CADPS CAMTA1 CAPN5 CAPN8 CAVIN1 CC2D2B CCDC102B CCDC125 CCDC141 CCDC17 CCDC82 CCDC85C CCDC88C CCDC93 CCDC97 CCL25 CCL28 CCL3L3 CCND3 CCR5 CCR8 CCSAP CD19 CD55 CDC34 CDC40 CDC42 CDCA7L CDK11B CDK14 CDK7 CDK9 CDKL1 CDKL3 CEBPB CEBPE CELF6 CEP57L1 CEP70 CEP85L CEP95 CEP97 CFAP70 CHCHD6 CHD1 CHID1 CHKA CHML CHMP4B CHRNA6 CHST2 CHTF18 CINP CLEC3B CLOCK CLPB CMTM3 CMTM4 CMTM8 CNKSR1 CNOT2 CNOT9 CNP CNTNAP2 COA8 COIL COMP COX7B CPNE3 CRTAP CRY2 CSDE1 CSNK1D CSNK1E CTBP2 CTNND2 CTSB CXCR3 CXXC5 CYB5D2 CYCS CYP1B1 CYP4A11 CYP51A1 DAAM1 DBN1 DCAF13 DCAF16 DCAF17 DCAF4 DCAF5 DCP1B DCTN6 DCUN1D2 DDIT4 DEAF1 DHFR2 DHRS7B DIAPH3 DIDO1 DIPK1A DIPK2B DIRAS1 DISP1 DKK3 DLG3 DNAJC28 DNAJC4 DNAJC9 DNASE1L2 DNMT1 DNMT3A DOK5 DOK7 DPF3 DSC1 DSTYK DUSP1 DUSP22 DVL1 DYNC2H1 DYNLT2B EEF1A1 EEF1AKMT2 EFHD1 EHBP1 EIF2S2 EIF4B ELL3 ELMO3 ELP3 EML4 EMSY ENC1 ENSA EPB41L1 EPB41L4A EPDR1 EPG5 EPHA4 ERC1 ERGIC3 ERN2 ETHE1 EVA1C EVL EXOC5 EXOC6B FADS1 FAM107B FAM117B FAM120AOS FAM120C FAM149B1 FAM169A FAM171A1 FAM193B FANCC FANK1 FBLN7 FBXO8 FEM1A FEZ1 FGFBP2 FGR FIGNL1 FIS1 FITM1 FKBP1A FKTN FOXA3 FOXP1 FOXP3 FTSJ3 FUNDC2 FUT4 FYRD1 FZR1 GABARAPL2 GABPB1 GABRA3 GABRP GAR1 GARIN5A GARRE1 GAS2L2 GATA2 GBGT1 GCAT GCC1 GDF5 GEMIN5 GFOD1 GFRA2 GFUS GIGYF2 GLCCI1 GLS2 GLUL GMCL1 GMPR GPATCH1 GPR135 GPR156 GPR27 GPR68 GPRIN2 GPX4 GRAMD1B GREM2 GTF3C2 GTF3C3 GTPBP8 GYPB H2AC12 H3C12 H4C11 H4C12 HACD2 HAUS3 HBD HBE1 HECA HECTD3 HEXB HIPK2 HLA-DPB1 HMBOX1 HMGB4 HMGN1 HMGN5 HNRNPD HSD11B2 HSF2 HSF5 HSPA8 HYAL2 IER3IP1 IFNAR2 IFRD2 IFT54 IFT88 IGF2BP2 IGLL1 IL10 IL26 IL36A IL5RA INO80 INPP4B INPP5F INVS IQCC IQGAP2 IRF2BP2 IRF5 ISCA1 ISL2 ISM1 ITGAD ITGB1 ITLN2 JMY KANK2 KANSL3 KDM4A KIAA0753 KIAA1143 KIAA2013 KIF21A KIF26B KIR2DS4 KLHDC1 KLHDC10 KLHL12 KLHL24 KLHL34 KMT5B KRTAP4-2 KSR1 L3MBTL1 LALBA LAMP1 LAMP2 LARGE1 LARP4 LARS1 LARS2 LCLAT1 LDAF1 LDLR LETM1 LHB LNPK LPCAT1 LPIN1 LRRC1 LRRC23 LRRC34 LRRC8A LSG1 LTF MAFK MAGI3 MAN2A1 MAN2A2 MAN2B2 MANEAL MAP2K6 MAP4K5 MAPDA MAPK1IP1L MBP MCAT MCCD1 MCM9 MCOLN1 MEAK7 MED22 MED9 MET METAP1D MFAP3L MFHAS1 MFNG MGA MIGA1 MIMS2 MINDY2 MIX23 MOCS3 MOXD1 MPP3 MRE11 MRPS10 MRPS18B MRPS34 MRPS6 MS4A3 MSRB3 MSX2 MT1G MT1H MTDH MTMR9 MUTYH MXD4 MXI1 MYBPC3 MYCL MYOM2 NAA35 NAGLU NAPSA NAT2 NAXD NCAPD2 NCBP2 NCBP3 NCDN NDUFAF5 NDUFB9 NDUFC1 NDUFS1 NEK1 NEMF NETO1 NEURL3 NFATC1 NFIX NFKB2 NFKBID NFXL1 NHS NKG7 NLRP5 NME9 NOL10 NOL8 NPAS1 NPAS2 NRG1 NRN1 NSD2 NSMCE4A NSRP1 NTAN1 NUCLEOLIN NUDT21 NUSAP1 NXPH4 ODC1 OLFML2B OMA1 OPN1LW OR2A25 OR2W3 ORC6 OTUD3 P2RY6 P4HB PABPC1 PAGE2 PAGE2B PALLD PALS1 PANX2 PAQR4 PARM1 PARN PARP1 PAX9 PBX1 PCNX4 PCSK5 PCYOX1 PDE7B PDIA3 PDS5B PER1 PER3 PFKFB3 PHACTR1 PHACTR2 PHAX PIAS2 PIGC PIGL PIK3CB PIK3R3 PIP5K1A PITPNB PIWIL4 PKN2 PKNOX1 PLCB1 PLEKHF1 PLGLB1 PNMA3 POGZ POLD3 POLE3 POLH POLR1B POM121 POMP POMT1 POP1 POU3F4 PPFIA4 PPHLN1 PPM1A PPM1K PPP1R13B PPP1R16A PPP1R16B PPP2R2B PPP2R3A PPP2R3B PPP4R2 PRDX2 PRDX5 PRELID1 PRIMA1 PRKAR2A PRKCA PRKCE PRMT2 PRMT7 PRMT9 PROCR PRPF4 PRRC2C PRSS33 PSD PTGIR PTK2 PTPN23 PTPRE PUM2 PVRIG PWP2 RAB39B RABGEF1 RAC2 RALGPS1 RASAL3 RASGEF1B RASSF4 RBFA RBM28 RELA REST RFC1 RGS9 RHCE RHD RHO RIC1 RILP RIOK1 RIOK3 RIPK2 RIPK4 RIPOR1 RITA1 RNASE3 RNF216 RPA1 RPL19 RPL38 RPP14 RPS2 RPS9 RPUSD3 RPUSD4 RTL5 RTL8C RUNDC3A RUNX3 S1PR5 SAMD12 SCAPER SCD SCN4A SCNM1 SCRIB SDAD1 SDHD SEC61B SEC62 SECISBP2 SELENBP1 SELENOK SEMA4C SENP2 SENP7 SERF2 SERINC2 SERPINB6 SERPINE2 SERPINF1 SETD2 SFMBT1 SGTA SH2D6 SH3KBP1 SH3TC1 SHISA7 SIAH2 SIRAL1 SLC18A2 SLC1A7 SLC35A3 SLC35E3 SLC38A3 SLC39A14 SLC41A1 SLC41A3 SLC45A3 SLC48A1 SLC4A1 SLC52A1 SLC52A2 SLC5A11 SLC60A1 SLF2 SLK SLX4IP SMARCA1 SMCO2 SMOX SNPH SNRK SNTB1 SORD SORT1 SP140 SPACA5 SPACA6 SPATA13 SPICE1 SPOP SPTY2D1 SRRD SRRM1 SSR3 SSTR4 ST7 ST8SIA5 STAB1 STAM2 STARD5 STK25 STN1 STRADB STRBP STXBP4 STYX SUGT1 SUMO2 SURF6 SVOPL SYNE1 SYNE2 SYNJ2 SYT15 SZRD1 TAF2 TAF3 TANGO6 TBC1D31 TBC1D32 TBX19 TCF12 TCN1 TCP1 TDG TDRD12 TDRKH TENT5B TG TGS1 THBS4 TIA1 TIGD5 TIMELESS TKTL1 TLCD4 TMC2 TMCC2 TMEM131 TMEM144 TMEM169 TMEM170A TMEM200A TMEM220 TMEM38B TMEM63A TMEM71 TMIE TMOD1 TMPRSS13 TNF TNFAIP2 TNFRSF12A TNFRSF13C TNK1 TNS1 TOGARAM2 TOR1AIP2 TPM3 TPM4 TPR TRAF3 TRAF3IP3 TRAPPC12 TRIM11 TRIM25 TRIM58 TRIM62 TRIOBP TRIP6 TRMT112 TRMT1L TSGA10 TSHZ2 TSPAN13 TTC17 TTC22 TTC9 TTI1 TTYH3 TUBGCP5 TUG1 TXLNG TXNIP U2AF1L4 UACA UBAC1 UBE2F UBE2K UBE2V1 UBQLN1 UBTD2 UBXN6 UEVLD UHMK1 URB2 USF3 USP12 USP37 USP47 UTP14C UTP20 UTS2 VEGFA VIPR2 VMO1 VMP1 VPS13C VPS35 VPS4A VPS9D1 VTI1B WDFY4 WDR19 WDR35 WFDC5 WNT6 WWP2 XAF1 XYLT1 YWHAG ZBTB38 ZBTB7B ZC3H4 ZC3H7A ZCCHC17 ZCCHC4 ZCCHC7 ZFP36L2 ZFP57 ZFP90 ZFR2 ZMAT3 ZMYM6 ZNF19 ZNF284 ZNF395 ZNF397 ZNF414 ZNF425 ZNF451 ZNF469 ZNF471 ZNF543 ZNF609 ZNF620 ZNF623 ZNF704 ZNF709 ZNRF1 ZNRF3 ZRANB1 ZSCAN20 ZWILCH ZXDA
Column: zsy186_suppl_supplementary_dataset_s3.xlsx-Sheet1-GeneSymbol
Caption: these (i.e. ~2%) overlap with genes previously reported as relevant for assessing circadian phase (**data set S3**)  Click here for additional data file

Genes (21): CCDC88C CCSAP CEP85L FTSJ3 GARRE1 GPATCH1 H3C12 H4C11 H4C12 HACD2 HECTD3 KRTAP4-2 MED9 NCAPD2 NEK1 PARM1 PIK3R3 STXBP4 TOR1AIP2 TPM4 UBE2V1
Column: zsy186_suppl_supplementary_dataset_s1.xlsx-HoursAwake_apriori-hours_awake_a_priori_selected_features
Caption: debt status. All panels of mRNA biomarkers and their associated genes are provided in **data set S1**  Click here for additional data file

Genes (364): AASDHPPT ABCA5 ABI2 ACAA1 ACTG1 ACTL6A ADAM22 ADAMTS16 ADAMTSL2 ADARB1 AFAP1L2 AHCTF1 AHSP AIRIM AKAP12 AKAP19 AKT1S1 ALAS2 AMMECR1 ANKRD11 ANKRD12 ANKRD17 ANKRD18B ANKRD9 ANKS3 AP1S3 AP2A1 AP2S1 ARHGEF18 ARHGEF39 ARID2 ARNT2 ATAD5 ATG4B ATG4D ATG9A ATP10D BBS9 BCAS4 BCL2L1 BICD1 BLTP1 BLZF1 BOK C4B C4orf17 C5orf24 CA8 CACYBP CADPS CAMTA1 CAPN5 CC2D2B CCDC102B CCDC125 CCDC141 CCDC97 CCL28 CCL3L3 CCR5 CD19 CDC34 CEBPB CEBPE CEP70 CEP97 CHCHD6 CHID1 CHKA CHML CINP CNOT2 CNP CXCR3 CYP4A11 DAAM1 DCAF13 DCAF5 DCP1B DHRS7B DIDO1 DIPK2B DLG3 DNAJC28 DNAJC4 DNMT3A DOK7 DPF3 DSTYK DVL1 EEF1AKMT2 EHBP1 EMSY ENC1 EPB41L1 EPDR1 ERN2 FAM107B FAM117B FAM193B FANK1 FBLN7 FEM1A FEZ1 FIS1 FITM1 FKTN FOXA3 FOXP1 FUNDC2 FZR1 GABARAPL2 GABRP GAR1 GARIN5A GBGT1 GCAT GCC1 GDF5 GEMIN5 GFUS GLCCI1 GLUL GMCL1 GMPR GPR156 GPR68 GPX4 GREM2 GTF3C3 GTPBP8 GYPB HAUS3 HBD HBE1 HECA HIPK2 HMBOX1 HMGB4 HMGN1 HNRNPD HYAL2 IFRD2 IFT54 IFT88 IGF2BP2 IL26 INO80 IQGAP2 IRF2BP2 IRF5 ISCA1 ITGB1 KANK2 KDM4A KIF21A KIF26B KLHDC1 KMT5B LALBA LAMP1 LARS2 LHB LRRC1 MAFK MAN2A1 MAN2A2 MAN2B2 MAPK1IP1L MARCHF2 MCAT MCOLN1 MED22 MET MFNG MIGA1 MIMS2 MINDY2 MOXD1 MRPS10 MRPS18B MRPS34 MRPS6 MTMR9 MXD4 MXI1 NAPSA NAT2 NCBP3 NDUFB9 NDUFC1 NDUFS1 NEMF NETO1 NFATC1 NFIX NHS NLRP5 NME9 NOL10 NRN1 NSRP1 NTAN1 NUCLEOLIN NUDT21 NXPH4 OLFML2B OMA1 OPN1LW OR2W3 OTUD3 P4HB PABPC1 PAGE2 PAGE2B PARP1 PCNX4 PHACTR2 PIGC PIWIL4 PKN2 PLCB1 PLEKHF1 POGZ POLD3 POLE3 POLR1B POM121 PPM1A PPP2R2B PRDX2 PRDX5 PRIMA1 PRKCE PRMT2 PRMT9 PSD PTPRE PUM2 PVRIG RAC2 RASAL3 RASSF4 RHCE RHO RILP RIOK1 RIOK3 RIPK2 RIPK4 RIPOR1 RNASE3 RNF216 RPA1 RPL19 RPL38 RPP14 RPS2 RPS9 RUNDC3A SAMD12 SCAPER SCN4A SCNM1 SDHD SEC61B SECISBP2 SELENBP1 SELENOK SEMA4C SENP2 SERF2 SERPINB6 SFMBT1 SGTA SH3KBP1 SH3TC1 SIAH2 SLC18A2 SLC38A3 SLC39A14 SLC41A1 SLC41A3 SLC45A3 SLC48A1 SLC4A1 SLC60A1 SMARCA1 SMOX SNRK SPACA5 SRRD SRRM1 SSTR4 STAB1 STN1 STRADB STRBP SYNE1 SYNE2 SYNJ2 TAF2 TBC1D31 TBC1D32 TCP1 TGS1 TIMELESS TKTL1 TLCD4 TMCC2 TMEM131 TMEM170A TMEM200A TMIE TMOD1 TMPRSS13 TNFAIP2 TNS1 TPM3 TPR TRAF3IP3 TRAPPC12 TRIM11 TRIM58 TRIP6 TRMT112 TRMT1L TSGA10 TTC22 TTC9 TTI1 TUG1 TXLNG TXNIP U2AF1L4 UACA UBE2F UBXN6 UHMK1 URB2 USF3 USP12 USP37 UTP14C UTP20 VPS35 VPS9D1 VTI1B WDFY4 WFDC5 XYLT1 YWHAG ZBTB38 ZC3H4 ZFP36L2 ZFP57 ZFP90 ZMYM6 ZNF284 ZNF425 ZNF451 ZNF469 ZNF543 ZNF609
Column: zsy186_suppl_supplementary_dataset_s1.xlsx-SleepSufficiency_apriori-Sleep_sufficiency_a_priori_selected_features
Caption: debt status. All panels of mRNA biomarkers and their associated genes are provided in **data set S1**  Click here for additional data file

Genes (15): CEP70 FANK1 GYPB KANK2 NDUFC1 NFIX NTAN1 PRDX5 SGTA SIAH2 SLC18A2 SLC4A1 STRADB TBC1D32 TXLNG
Column: zsy186_suppl_supplementary_dataset_s1.xlsx-apriori_EN_SleepDecrIncr9or10-Unnamed_2
Caption: debt status. All panels of mRNA biomarkers and their associated genes are provided in **data set S1**  Click here for additional data file

Paper: PMC6335875
